Gene lists read by software from the paper's tables and supplementary files (Rummagene). Names were converted to human gene symbols, whatever the organism studied; row order is not kept.

Genes (7): ATP5PF F2 F3 F5 F7 F8 F9
Column: idrd-25-1413445.nxml--Formula
Caption: As reported in **Table 2**  Ex vivo mucoadhesive time of the nine tested drug formulationsF1F2F3F4F5F6F7F8F9

Paper: PMC6058486
